Paper: PMC9103331 (part 3 of 6)
Gene lists read by software from the paper's tables and supplementary files (Rummagene). Names were converted to human gene symbols, whatever the organism studied; row order is not kept.

Column: 12967_2022_3424_MOESM4_ESM.xlsx-11-gene
Caption: (Fig. 1B). Significantly differentially expressed genes in each cluster are shown in Additional file **4**  Additional file 4. Table S2. List of signature genes expressed in cell clusters
Genes (230): ADGRE5, AKNA, ALOX5AP, ANXA1, ANXA6, APMAP, APOBEC3G, ARF6, ARHGDIB, ARL4C, ARPC5L, AUTS2, B2M, BHLHE40, BIN2, BTN3A2, C9orf78, CALM1, CAMK4, CAPN2, CASP4, CCDC107, CCL4, CCL5, CCND3, CCSER2, CD160, CD2, CD247, CD27, CD3D, CD3E, CD3G, CD52, CD6, CD7, CD96, CD99, CDC25B, CDC42SE2, CDK17, CLEC2D, CMC1, CNBP, CNN2, CORO1A, CRIP1, CST7, CTSC, CTSW, CXCR4, DDIT4, DENND2D, DHRS7, DIP2A, DNAJB6, DUSP2, EEF1A1, EFHD2, EMP3, ERN1, ESYT1, ETS1, EVL, FAM177A1, FGD3, FGFBP2, FKBP11, FLNA, FLT3LG, FNBP1, FYN, GABARAPL1, GATA3, GBP5, GCH1, GIMAP4, GNG2, GPR171, GPR65, GTF3C1, GUK1, GYG1, GYPC, GZMA, GZMH, GZMK, GZMM, H2AZ2, HCST, HLA-A, HLA-B, HLA-C, HLA-E, HLA-F, HMOX2, HNRNPUL1, HOPX, HPGD, ICAM3, ID2, IFITM1, IFNGR1, IL2RB, IL32, IL7R, ISG20, ITGB2, ITGB7, KLRB1, KLRC1, KLRD1, KLRG1, LAG3, LAT, LBH, LCK, LCP1, LDHA, LEPROTL1, LIMD2, LIME1, LITAF, LY6E, LYAR, MATK, MRPL10, MTFP1, MYBL1, MYL12A, MYO1F, MZT2A, NCOR2, NCR3, NHERF1, NIBAN1, NKG7, NOSIP, ODF2L, ORAI1, P2RY8, PARP8, PAXX, PBX4, PDCD4, PFN1, PIK3R1, PIM1, PITPNC1, PLAAT4, PPP2R5C, PRF1, PRKCH, PRKX, PRMT2, PSMB9, PSME1, PTPN4, PTPRC, PTPRCAP, PYHIN1, RAB18, RAB29, RAB9A, RAC2, RASSF5, RBL2, RHOF, RNF115, RNF125, RNF126, RORA, RPL10A, RPL23A, RPL26, RPL36A, RPL36AL, RPS14, RPS16, RPS2, RPS21, RPS27, RPS29, RPS3, RPS4X, RPSA, RUNX3, S100A4, S1PR4, SAMD3, SATB1, SCML4, SELPLG, SH2D1A, SH2D2A, SLA, SLA2, SLC10A3, SLC7A5, SPN, SPOCK2, SSR2, STAT4, SURF4, SYNE1, SYNE2, SYTL2, SYTL3, TBX21, TC2N, TERF2IP, TES, TGFB1, THEMIS, TLE5, TNFAIP3, TNFRSF1B, TNIK, TPST2, TRAT1, TSC22D4, TSEN54, TTC39C, TUBA4A, UCP2, WIPF1, XBP1, ZAP70, ZC3H12A, ZFP36L2

Column: 12967_2022_3424_MOESM4_ESM.xlsx-12-gene
Caption: (Fig. 1B). Significantly differentially expressed genes in each cluster are shown in Additional file **4**  Additional file 4. Table S2. List of signature genes expressed in cell clusters
Genes (318): AAK1, ACAP1, ADGRE5, AHNAK, AKAP13, AKNA, AMD1, ANKRD12, ANXA1, AOAH, APMAP, APOBEC3G, ARAP2, ARGLU1, ARHGAP15, ARHGAP9, ARHGDIB, ARHGEF1, ARID4B, ARID5A, ARL4C, ATF7IP, ATM, ATP8A1, B2M, B3GNT2, BCL11B, BCLAF1, BRD2, BTG1, BTN3A2, BUB3, BZW1, C12orf57, C9orf78, CALM1, CAMK4, CASP8, CBLB, CCL4, CCL4L2, CCL5, CCND3, CCNH, CCSER2, CD2, CD247, CD27, CD3D, CD3E, CD3G, CD44, CD5, CD6, CD7, CD8A, CD8B, CD96, CD99, CDC42SE2, CDK17, CDKN1B, CELF2, CEMIP2, CENPC, CHST11, CITED2, CLDND1, CLEC2B, CLEC2D, CLK1, CMC1, CMC2, CNN2, CNOT6L, CORO1A, CORO1B, CREM, CRIP1, CRTAM, CRYBG1, CST7, CTSW, CXCR3, CXCR4, CYTIP, DDIT4, DDX24, DDX3Y, DDX5, DDX6, DEF6, DENND2D, DNAJB1, DNAJB6, DUSP2, DUSP4, EEIG1, ELF1, EMB, EML4, EPB41, EPC1, EPS15, ERAP2, ETS1, EVI2A, EVL, EZR, FAM177A1, FHIP2A, FNBP1, FNBP4, FUS, FYB1, FYN, FYRD1, GABARAPL1, GATA3, GCC2, GIMAP7, GNG2, GPRIN3, GSPT1, GYPC, GZMA, GZMH, GZMK, GZMM, H2AX, HCST, HERPUD2, HLA-A, HLA-C, HLA-E, HLA-F, HNRNPLL, HNRNPUL1, HSPA5, HSPH1, ID2, IDH2, IDI1, IDS, IFRD1, IKZF1, IKZF3, IL10RA, IL32, IL7R, INPP4B, IQGAP2, ISG20, ITGA4, ITK, ITM2A, ITM2C, JAK1, JMJD6, KDM2A, KIF2A, KLF2, KLRG1, LAT, LBH, LCK, LCP1, LDHA, LEPROTL1, LIME1, LITAF, LYAR, LYST, MATK, MBP, MCUB, MED10, MGAT4A, MYADM, MYH9, MYO1G, N4BP2L2, NAA50, NASP, NCOR1, NCOR2, NFATC2, NHERF1, NIBAN1, NKG7, NKTR, NOP58, NR4A3, OFD1, OGT, OPTN, ORAI1, P2RY8, PARP8, PAXX, PBXIP1, PDCD4, PDE3B, PDE4B, PDE4D, PIK3IP1, PIK3R1, PITPNC1, PLAAT4, PLK3, PPP1R16B, PPP1R2, PPP2R5C, PPP3CC, PRKCH, PRPF38B, PRRC2C, PTGER4, PTP4A2, PTPN22, PTPRC, PTPRCAP, PYHIN1, RABGAP1L, RALGAPA1, RASA3, RASAL3, RBL2, RBM25, RBMX, RESF1, RGCC, RGS1, RHOF, RNF125, RNF166, RNF19A, RNF213, RPL23A, RPL27A, RPL28, RPS15A, RPS25, RPS27, RPS29, RPS3, RPS4Y1, RSRP1, RUNX3, SAMD3, SARAF, SCAF11, SELPLG, SEMA4D, SERTAD1, SETD2, SF3A1, SF3B1, SH2D1A, SH2D2A, SH3KBP1, SHFL, SIGIRR, SKAP1, SLA, SLC38A1, SLC7A5, SLTM, SNRK, SOCS1, SPOCK2, SRGN, SRRM1, SRRT, SRSF11, SRSF2, SRSF5, SRSF7, STAT4, STK10, STK17A, STK17B, STK4, SUN2, SYNE1, SYNE2, SYTL3, TAF7, TAGAP, TBC1D10C, TC2N, TECR, TENT5C, TERF2IP, TGFB1, THUMPD1, TMC8, TMEM50A, TNFAIP3, TNFRSF1B, TRAT1, TRMT112, TSC22D3, TSEN54, TSPYL2, TUBA4A, TXNIP, UTRN, VAMP2, WIPF1, WNK1, YPEL5, ZAP70, ZBTB38, ZC3HAV1, ZEB2, ZFP36, ZFP36L2

Column: 12967_2022_3424_MOESM4_ESM.xlsx-13-gene
Caption: (Fig. 1B). Significantly differentially expressed genes in each cluster are shown in Additional file **4**  Additional file 4. Table S2. List of signature genes expressed in cell clusters
Genes (734): A1BG, ABCG1, ABHD15, ACSL1, ACSL3, ACTN4, ADA, ADI1, AFF3, AGPAT2, AGPAT5, AHCY, AKAP13, ALCAM, ALDH2, ALG2, ALG5, ALOX5AP, AMN, AMZ2, ANAPC11, ANAPC5, ANKLE2, ANKRD11, ANKRD53, ANTXR2, ANXA11, AP1S2, AP3S1, APEX1, APP, APPL1, AREG, ARF1, ARF3, ARF4, ARFGAP3, ARHGAP18, ARHGAP5, ARHGEF7, ARID1B, ARID3A, ARL4C, ARL6IP1, ARMH1, ASIP, ASPH, ASXL2, ATAD2B, ATF5, ATG101, ATP13A2, ATP1B3, ATP5F1A, ATP5F1B, ATP5MG, ATP6V0C, B4GALT1, BAG1, BAIAP2, BAK1, BANP, BAZ2B, BCAP31, BCL11A, BCL2L11, BCL3, BCLAF1, BHLHE40, BID, BIN1, BLNK, BMF, BOLA2-SMG1P6, BRCA2, BRD2, BRD4, BRF1, BST2, BTAF1, C12orf75, C6orf62, CALCRL, CANX, CAPG, CAPNS1, CARD11, CAT, CBFA2T3, CBX4, CBX6, CCDC186, CCDC50, CCDC57, CCDC69, CCDC88A, CCS, CD164, CD2AP, CD300A, CD36, CD4, CD47, CD68, CD74, CD99, CDCA7L, CDK2AP2, CDK9, CDKN1A, CDYL, CENPC, CERS6, CHAF1A, CHCHD2, CHD9, CHML, CHPF, CIAO2A, CIITA, CLEC4C, CLIC3, CLINT1, CLN8, CNDP2, CNPY3, COBLL1, COMMD6, COMT, CORO1C, CORO7, COXFA4, CPLX1, CPNE3, CREB3L2, CREM, CRYM, CSF2RA, CSF2RB, CSRNP1, CTNS, CTSB, CTSC, CTSZ, CUX1, CUX2, CXCR3, CXXC5, CYB561A3, CYBA, CYBB, CYFIP2, DAPK1, DBI, DBNL, DCK, DCPS, DDAH2, DDB1, DDIT4, DDOST, DDX21, DDX24, DDX27, DDX3Y, DERL3, DFFA, DHRS7, DIPK2A, DNAJB11, DNAJB9, DNAJC3, DNAJC4, DPYSL2, DSTN, DTNBP1, DUSP22, DUSP5, EDEM1, EEF2K, EGLN3, EIF2AK4, EIF3A, EIF3L, EIF4A1, EIF4A3, EIF4G2, EIF5, ENPP4, ENTPD7, EOLA1, EPHB1, ERCC1, ERGIC3, ERP29, ETF1, ETV3, ETV6, EZR, FAABTP, FADS1, FADS2, FAM177A1, FAM53B, FBRS, FBXO34, FBXW11, FCER1A, FCGRT, FCHSD2, FERMT3, FEZ2, FHIP1A, FKBP2, FLNB, FLT3, FN3KRP, FRMD8, FUZ, FYTTD1, GAB1, GAK, GALNT2, GAPT, GAS6, GGH, GLG1, GLIPR1, GMPPB, GNA12, GNA13, GNA15, GNB1, GNB5, GNG5, GNG7, GORASP2, GPAA1, GPM6B, GPR183, GPR65, GRAMD1B, GRAMD4, GRN, GRSF1, GSTP1, GTF2I, GUK1, GZMB, H2AX, H2BC12, H3-3B, HADH, HDAC2, HECTD1, HERPUD1, HINT1, HIP1, HIVEP1, HLA-DMA, HLA-DMB, HLA-DOA, HLA-DPA1, HLA-DPB1, HLA-DQA1, HLA-DQA2, HLA-DQB1, HLA-DRA, HLA-DRB1, HLA-DRB5, HM13, HMGB1, HMGN1, HNRNPA1, HNRNPC, HNRNPD, HNRNPH1, HNRNPUL1, HS3ST3B1, HSD17B12, HSP90B1, HSPA5, HVCN1, HYOU1, ICAM1, ICOSLG, ID2, IDH3A, IDS, IFRD1, IGF2R, IGFLR1, IL13RA1, IL16, IL17RA, IL3RA, INAFM2, INPP4A, IQGAP2, IRF2BP2, IRF4, IRF7, IRF8, ITM2C, ITPR2, JAML, JCHAIN, JOSD1, JTB, KAT2B, KCNK10, KCNK17, KCTD20, KDM6B, KIF5B, KLF10, KLF13, KLF3, KLF4, KLHDC4, KPNA2, KRT5, LAIR1, LAMP5, LAP3, LAPTM4A, LDHB, LDLRAD4, LGMN, LILRA4, LILRA5, LILRB1, LILRB2, LILRB4, LIME1, LPIN1, LRR1, LRRC26, LSM10, LSP1, LUC7L, M6PR, MACROH2A1, MAD2L2, MAGED1, MALT1, MAN1A1, MAN2B1, MAP1A, MAP2K1, MAP2K3, MAP3K2, MAP3K8, MAPKAPK2, MARCKSL1, MCL1, MCM5, MCM6, MDN1, MED13L, MED26, MEF2D, MFSD12, MGAT2, MGST2, MICAL1, MIF4GD, MIIP, MILR1, MKNK2, MLF2, MOB1A, MOB1B, MPEG1, MS4A6A, MSL2, MTDH, MX1, MXD4, MYBL2, MYDGF, MYL12A, MZB1, N4BP2, N4BP2L1, NACA, NAGK, NAP1L1, NAPSA, NARF, NBDY, NBPF10, NBPF14, NCF1, NDRG1, NFKBID, NHP2, NIBAN3, NIN, NINJ1, NME2, NME4, NOP56, NOP58, NOPCHAP1, NPC2, NPIPB5, NR3C1, NR4A1, NR4A3, NREP, NRP1, NRROS, NSUN2, NUCB2, NUDT1, NUDT22, NUDT5, NUP62, ODC1, OFD1, OGDH, OGT, OPN3, OS9, OSBPL3, OSTC, OTULINL, P2RX1, P2RY14, P2RY6, P4HB, PACSIN1, PAFAH1B2, PAG1, PALD1, PARK7, PARP10, PARVB, PAXX, PBRM1, PBX3, PCNT, PDIA3, PDIA4, PDIA6, PDPK1, PFKFB2, PFKFB3, PFKL, PFKP, PHACTR1, PHB1, PHEX, PHYKPL, PI4KA, PIK3AP1, PIK3CG, PIM2, PLAAT3, PLAC8, PLD4, PLEKHB2, PLEKHM1, PLP2, PLSCR1, PLXNA4, PMEPA1, POLB, POLR2A, POLR3E, PPIA, PPIB, PPM1K, PPP1R14A, PPP1R14B, PPP6R1, PQBP1, PRDX6, PRKCB, PRMT2IP, PRMT7, PRMT9, PRXL2A, PTBP3, PTCRA, PTGDS, PTMA, PTP4A1, PTPN1, PTPN2, PTPRE, PTPRS, PTRHD1, PTTG1IP, RAB11FIP1, RAB40B, RAB8A, RABGAP1L, RAC1, RALA, RANBP2, RAP2B, RAPGEF2, RASD1, RASSF2, RBBP4, RBBP8, RBIS, RBM17, RBM3, RBM38, RBM39, REL, RELL1, RER1, RET, RFTN1, RGS1, RGS13, RGS2, RHEX, RHOA, RIOK1, RNASE6, RNASEH2B, RNASET2, RNF11, RNF126, RNF130, RNF138, RNF149, RNF5, RPL23, RPL6, RPLP0, RPN1, RPN2, RPS3A, RPS6KA2, RPS6KA4, RPS8, RRBP1, RTN4, RUBCN, RUNX2, SCAMP2, SCAMP4, SCAMP5, SCARB2, SCN9A, SCT, SDHAF3, SEC16A, SEC61A1, SEC61B, SEC61G, SEC63, SEL1L3, SELENOF, SELENOS, SELL, SELPLG, SEMA7A, SEPHS1, SERPINF1, SET, SETBP1, SFPQ, SFT2D1, SFT2D2, SH2B3, SH3BP4, SH3GL1, SH3TC1, SHD, SIDT1, SIVA1, SKAP2, SKIL, SLAMF7, SLC12A7, SLC15A4, SLC1A4, SLC20A1, SLC25A29, SLC25A5, SLC32A1, SLC35E1, SLC3A2, SLC44A2, SLC7A1, SLC7A5, SLC9A7, SMARCB1, SMIM14, SMIM3, SMPD3, SMU1, SNAP29, SNCA, SND1, SNRNP25, SNRPN, SNX3, SNX9, SOX4, SPART, SPATA13, SPCS1, SPCS2, SPCS3, SPIB, SPINT2, SPN, SPNS3, SPON2, SRD5A1, SRGAP2, SRP14, SRP19, SRP72, SRPRA, SRRM2, SRSF2, SRSF3, SRSF6, SRSF7, SSR1, SSR3, SSR4, ST14, ST3GAL5, ST6GALNAC4, STMN1, STT3A, SUB1, SULF2, SUMO3, SUPT5H, SYK, SYNGR2, TAGLN2, TAMALIN, TARBP1, TAX1BP3, TBC1D8, TCEA1, TCF4, TENT4A, TERF1, TET2, TGFB1, TGFBI, TGFBR1, THBD, THEMIS2, TLR9, TM9SF2, TM9SF3, TMBIM6, TMED10, TMED2, TMEM109, TMEM14C, TMEM258, TMEM39A, TMEM70, TMX1, TNFRSF1B, TNFRSF21, TNFSF13, TNKS2, TOB2, TOMM20, TOX2, TP53I11, TP53I13, TPM2, TPM4, TPP1, TRABD, TRAF3, TRAF4, TRAM1, TRIM44, TSEN34, TSEN54, TSPAN13, TSPAN3, TSPYL2, TTC3, TUBB6, TXN, TYROBP, UBASH3B, UBE2E2, UBE2E3, UBE2J1, UBL3, UBL7, UBXN4, UCK2, UCP2, UGCG, UNC93B1, USF2, USP11, USP24, USP38, USP7, UTRN, VAMP8, VASH2, VDAC3, VEGFB, VIM, VIPR2, WASHC2C, WDFY2, WDFY4, XBP1, YPEL5, YTHDF2, YWHAZ, ZBTB18, ZC3HAV1, ZDHHC17, ZDHHC4, ZFAT, ZMYM2, ZNF10, ZNF331, ZNF706

Column: 12967_2022_3424_MOESM4_ESM.xlsx-14-gene
Caption: (Fig. 1B). Significantly differentially expressed genes in each cluster are shown in Additional file **4**  Additional file 4. Table S2. List of signature genes expressed in cell clusters
Genes (480): ABI3, ABRACL, ACAA2, ACD, ACOT7, ACTB, ACTG1, ACTR3, ADA, ADSL, AHSA1, AKR7A2, ANAPC11, ANAPC15, ANP32A, ANP32B, ANP32E, ANXA2, ANXA5, AP1M1, APOBEC3C, APOBEC3G, ARHGDIB, ARHGEF6, ARL6IP6, ARPC2, ARPC3, ARPC5, ARPC5L, ASF1B, ASPM, ATAD2, ATP5MC3, ATP5MF, ATP5MG, ATP5MK, ATP5PB, ATP5PF, AURKB, BANF1, BATF, BAX, BAZ1B, BIRC5, BLOC1S1, BOLA3, BUB3, C12orf75, CACYBP, CALM1, CALM3, CAPZB, CARHSP1, CBFB, CBX3, CBX5, CCDC167, CCL4, CCL5, CCNA2, CCNB2, CCT2, CCT3, CD320, CDC123, CDC25B, CDK1, CDK2AP2, CDKN2A, CDKN3, CDT1, CENPF, CENPH, CENPK, CENPM, CENPN, CENPU, CENPW, CENPX, CEP57, CEP78, CFL1, CHCHD1, CHCHD2, CIAO2A, CKAP5, CKLF, CKS1B, CKS2, CLIC1, CLSPN, CMC1, CMC2, COPE, COPS3, CORO1A, COTL1, COX5A, COX6A1, COX6B1, COX6C, COX7B, COX8A, COXFA4, CRIP1, CST7, CTCF, CTSW, DAZAP1, DBI, DCK, DCTN3, DDB2, DDX39A, DECR1, DEK, DERA, DHFR, DHRS4L2, DNAJC9, DNMT1, DPM2, DTYMK, DUSP4, DUT, EBP, EIF5A, ELAVL1, ELOC, ENO1, ERH, EZH2, FABP5, FAM111A, FANCG, FDPS, FEN1, FERMT3, GAPDH, GGH, GINS2, GLIPR2, GLO1, GLRX3, GMFG, GMNN, GMPS, GNG2, GNG5, GNLY, GPAA1, GSTP1, GZMA, GZMB, GZMH, H1-10, H1-2, H1-3, H1-4, H1-5, H2AX, H2AZ1, H2AZ2, H4C3, HADH, HAT1, HAUS4, HDAC1, HELLS, HINT1, HINT2, HMGA1, HMGB1, HMGB2, HMGN1, HMGN2, HNRNPA1, HNRNPA2B1, HNRNPA3, HNRNPAB, HNRNPF, HNRNPM, HNRNPR, HNRNPUL1, HOPX, HPRT1, HSD17B10, HSP90AA1, HSPA8, HSPD1, HTATSF1, IDH2, IFI16, IFT25, IL2RB, IL32, ILF2, ITGAE, ITGB3BP, JPT1, KHDRBS1, KIF20B, KIF22, KIFC1, KLRD1, KNL1, KPNA2, LAT, LCP1, LDHA, LDHB, LIG1, LMF2, LMNB1, LSM2, LSM3, LSM4, LSM5, LSP1, LY6E, LYAR, MACROH2A1, MAD2L1, MAD2L2, MAGOH, MAPRE1, MATK, MAZ, MCM3, MCM5, MCM6, MCM7, MEA1, MKI67, MPC2, MRPL13, MRPL18, MRPL28, MRPL34, MRPL37, MRPL51, MRPL52, MRPS6, MT2A, MTCH2, MTHFD1, MYBL2, MYL12A, MYL12B, MYL6, MZT1, MZT2A, MZT2B, NAP1L1, NASP, NCAPG, NCAPH2, NDUFA1, NDUFA6, NDUFA9, NDUFB10, NDUFB2, NDUFS8, NELFE, NHERF1, NKG7, NONO, NRM, NSD2, NUCB2, NUCKS1, NUCLEOLIN, NUDC, NUDT1, NUDT21, NUDT5, NUSAP1, NUTF2, OSTF1, PA2G4, PAFAH1B3, PARK7, PAXX, PCLAF, PCNA, PDCD5, PDCL3, PFKL, PFN1, PGAM1, PGK1, PHF19, PIN1, PKMYT1, POLE3, POLR2E, POLR2G, POLR2H, POLR2K, POMP, POP5, POP7, PPDPF, PPIA, PPIH, PPM1G, PPP1CA, PPP1R7, PPP4C, PRDX2, PRDX3, PRF1, PRKDC, PSIP1, PSMA3, PSMA4, PSMA5, PSMA6, PSMA7, PSMB10, PSMB2, PSMB3, PSMB6, PSMB9, PSMC2, PSMC3, PSMC5, PSMD13, PSMD14, PSMD8, PSME1, PSME2, PTGES3, PTMA, PTPN6, PTPN7, PTTG1, RAB1B, RAB27A, RABL6, RAC2, RAD21, RAD51AP1, RAD51C, RALY, RAN, RANBP1, RANGAP1, RAP1B, RBBP4, RBBP7, RBM42, RBX1, RECQL, RFC2, RFC4, RHOA, RNASEH2B, RNASEH2C, RPA1, RPA2, RPA3, RPL26L1, RPL39L, RPLP0, RPS26, RPS27L, RRM1, RRM2, RUNX3, RUVBL2, S100A10, SAE1, SAP18, SASH3, SERF2, SET, SF3B2, SF3B3, SF3B4, SH2D1A, SH2D2A, SH3BGRL3, SHMT2, SIVA1, SKA2, SLA2, SLBP, SLC25A3, SLC25A39, SLC25A5, SMC1A, SMC2, SMC3, SMC4, SMS, SNRNP25, SNRPA, SNRPB, SNRPC, SNRPD1, SNRPD2, SNRPD3, SNRPE, SNRPG, SNX1, SNX6, SPCS3, SRP9, SRSF2, SRSF3, SSNA1, SSRP1, STMN1, SUB1, SUCLG1, SUMO1, SUMO2, SUMO3, SUPT16H, TACC3, TALDO1, TAP1, TCF19, TCP1, TFDP1, THOC3, TK1, TMA7, TMEM106C, TMEM109, TMPO, TMSB10, TMSB4X, TOMM5, TOP2A, TPI1, TPM3, TPX2, TRAPPC1, TUBA1B, TUBA1C, TUBB, TUBB4B, TXN, TXNDC17, TXNL1, TYMS, UBB, UBE2A, UBE2C, UBE2E3, UBE2I, UBE2L3, UBE2S, UBE2T, UFD1, UHRF1, UQCC2, UQCRQ, USP1, USP14, USP39, VBP1, VDAC3, VIM, VPS29, VRK1, VTA1, WDR1, WDR5, XPO1, XRCC5, XRCC6, YBX1, YEATS4, YWHAB, YWHAH, YWHAQ, ZWINT

Column: 12967_2022_3424_MOESM4_ESM.xlsx-15-gene
Caption: (Fig. 1B). Significantly differentially expressed genes in each cluster are shown in Additional file **4**  Additional file 4. Table S2. List of signature genes expressed in cell clusters
Genes (322): ADGRE5, AKNA, AMD1, ANXA1, APMAP, APOBEC3G, ARF6, ARHGAP9, ARHGDIA, ARHGDIB, ARID5A, ARID5B, ARL4C, ATP1B3, AUTS2, B2M, BATF, BAZ1A, BCAS2, BTG1, BZW1, CACYBP, CALM1, CAMK4, CASP8, CBLB, CCL4, CCL5, CCNH, CCSER2, CD2, CD247, CD28, CD3D, CD3E, CD3G, CD44, CD5, CD52, CD6, CD69, CD7, CD8A, CD8B, CD96, CD99, CDC42SE2, CDK17, CHORDC1, CIB1, CLEC2B, CLEC2D, CNBP, CNOT6L, CREM, CRIP1, CRYBG1, CSRNP1, CST7, CTSW, CXCR3, CXCR4, CXCR6, CYCS, CYTIP, DDIT4, DDX24, DDX3X, DEDD2, DIAPH1, DNAJA1, DNAJB1, DNAJB6, DNAJB9, DNTTIP2, DUSP2, DUSP4, EIF4A3, EMB, EMD, EML4, ERN1, ETS1, EVI2A, EVL, EZR, FAM177A1, FAS, FKBP11, FLNA, FNBP1, FOSL2, FXYD5, FYN, G3BP2, GABARAPL1, GAPDH, GATA3, GCLM, GLIPR1, GLUD1, GNG2, GPR132, GPR171, GPR183, GPRIN3, GSPT1, GSTK1, GTF2B, GYPC, GZMA, GZMB, GZMH, GZMK, GZMM, H2AX, H2AZ2, H3-3B, H4C3, HAUS3, HCST, HERPUD1, HERPUD2, HLA-A, HLA-B, HLA-C, HLA-E, HMGB2, HNRNPUL1, HOPX, HSP90AA1, HSP90AB1, HSPA1A, HSPA1B, HSPA5, HSPA8, HSPD1, HSPE1, HSPH1, ICOS, ID2, IDI1, IDS, IFITM1, IFNGR1, IL21R, IL2RB, IL32, IL7R, IPCEF1, IQGAP2, ISCA1, ISG15, ISG20, ITK, ITM2A, JMJD6, JOSD1, KLRB1, LAG3, LAT, LCK, LDHA, LEPROTL1, LIME1, LITAF, LMNA, LYAR, MAF, MCL1, MGAT4A, MRPL10, MRPL18, MSN, MT1E, MT1F, MT1G, MT1X, MT2A, MTHFD2, MYADM, MYH9, MYLIP, MZT2A, NDUFS5, NEU1, NFKB2, NIBAN1, NKG7, NOP58, NR4A2, NSMCE3, NUP98, ODC1, ORAI1, OXNAD1, PABPC1, PARP8, PBX4, PBXIP1, PDCD1, PDCD4, PDCL3, PDE4D, PGK1, PIK3IP1, PIK3R1, PIM2, PITPNC1, PLAAT4, PLK3, PMAIP1, PNP, PPP1R16B, PPP2R5C, PRDM1, PRELID3B, PRF1, PRKCH, PRKX, PRNP, PTGER2, PTGER4, PTPN22, PTPN7, PTPRC, RASSF5, RBM3, RBM8A, RELB, RGCC, RGS1, RHBDD2, RHOF, RHOH, RNF115, RNF125, RNF166, RNF19A, RORA, RPL36AL, RPS16, RPS29, RUNX3, S1PR4, SAMSN1, SARAF, SC5D, SELENOK, SELPLG, SERTAD1, SH2D1A, SH2D2A, SIAH2, SLA, SLA2, SLBP, SLC1A5, SLC2A3, SLC30A1, SLC38A1, SLC3A2, SLC7A5, SOCS1, SOD1, SPN, SPOCK2, SQSTM1, SRGN, SRRT, SRSF2, SRSF7, ST3GAL1, STARD7, STAT3, STAT4, STING1, STK17A, STOM, SUB1, SURF4, SYAP1, SYTL2, SYTL3, TBCC, TC2N, TCP1, TECR, TENT5C, TERF2IP, TGFB1, TNFAIP3, TNFRSF1B, TOB1, TRABD, TSC22D3, TSEN54, TSPYL2, TUBA4A, TUBB2A, TUBB4B, UBB, UBC, UBE2A, UBE2D3, UBE2S, USP36, VCP, VPS37B, WIPF1, XBP1, YIPF5, YPEL5, YWHAB, YWHAZ, ZAP70, ZBTB1, ZC3H12A, ZFAND2A, ZFP36, ZFP36L2, ZNF331

Column: 12967_2022_3424_MOESM4_ESM.xlsx-16-gene
Caption: (Fig. 1B). Significantly differentially expressed genes in each cluster are shown in Additional file **4**  Additional file 4. Table S2. List of signature genes expressed in cell clusters
Genes (274): ACAP2, ACTB, ADA2, AGTRAP, AHNAK, AIF1, ALDOA, ANXA2, ANXA5, AP1S2, AP2S1, APLP2, ARPC1B, ARPC2, ARPC3, ARPC5, ARRB2, ASAH1, ASGR1, ATG3, ATP5F1E, ATP5MC2, ATP5ME, ATP5MG, ATP5MJ, ATP5MK, ATP6V0B, BCL2A1, BLOC1S1, BLVRA, BLVRB, BNIP3L, BRI3, BTF3, C19orf38, C1orf162, C5AR1, CALHM6, CAP1, CAPG, CAPNS1, CARD16, CASP1, CCL3, CD14, CD302, CD36, CD48, CD68, CDA, CDC42EP3, CEBPB, CEBPD, CFD, CFP, CKLF, CLEC12A, CLEC4A, CLEC7A, CLIC1, CNPY3, COTL1, COX4I1, COX6B1, COX8A, CPPED1, CPVL, CRTAP, CSF3R, CSK, CST3, CSTA, CSTB, CTSB, CTSD, CTSH, CTSS, CTSZ, CXCL8, CYBA, CYBB, DOK2, EFHD2, EGR1, EIF3K, ELOB, EMP3, EVI2B, FAU, FBXL5, FCER1G, FCGR2A, FCGRT, FCN1, FGL2, FGR, FKBP1A, FMNL1, FOS, FPR1, FTH1, FTL, FYB1, G0S2, GABARAP, GAPDH, GCA, GLIPR1, GLIPR2, GLRX, GLUL, GMFG, GNAI2, GNB2, GNG5, GRN, GSTO1, GSTP1, H3-3A, HACD4, HCK, HIGD2A, HSBP1, IER2, IFI30, IFITM2, IFITM3, IFNGR2, IGSF6, IL17RA, ITGB2, JAML, KCTD12, KLF4, LAMTOR1, LAMTOR4, LCP1, LGALS1, LGALS2, LGALS3, LGALS9, LILRA5, LILRB1, LILRB2, LRP1, LSM6, LSP1, LST1, LTA4H, LY86, LYN, LYST, LYZ, MAFB, MEF2C, METTL9, MGAT1, MICOS10, MNDA, MPEG1, MS4A6A, MT-CO2, MT-ND1, MT-ND2, MT-ND4, MYL6, MYO1F, NACA, NAMPT, NCF1, NCF2, NDUFA1, NDUFB1, NICOL1, NOP10, NPC2, NUP214, OAZ1, PECAM1, PFDN5, PFN1, PGD, PGLS, PLAUR, PLBD1, PLEK, POLE4, POU2F2, PPT1, PRAM1, PRELID1, PRKCB, PSAP, PTP4A2, PTPN6, PTPRE, PYCARD, RAB31, RAB32, RAB5IF, RAC1, RBIS, RBP7, RGS10, RGS19, RGS2, RHOA, RHOG, RNASEK, RNF130, RPL22, RPL39, RPL6, RPL7, RPS13, RPS24, S100A10, S100A11, S100A12, S100A4, S100A6, S100A8, S100A9, SAMHD1, SAT1, SEC11A, SERF2, SERP1, SERPINA1, SERPINB1, SGK1, SH3BGRL3, SLC11A1, SLC7A7, SNX10, SOD2, SPG21, SPI1, STMP1, STXBP2, SULT1A1, SYK, TALDO1, TBXAS1, TCIRG1, THEMIS2, TKT, TMA7, TMEM167A, TMEM176A, TMEM176B, TMEM219, TMSB10, TNFAIP2, TNFRSF1B, TNFSF13B, TRAPPC5, TSPO, TWF2, TXNDC17, TYMP, TYROBP, UQCR10, UQCR11, UQCRQ, VAMP5, VAMP8, VCAN, VIM, VSIR, ZBED11, ZEB2, ZNF106, ZYX

Column: 12967_2022_3424_MOESM4_ESM.xlsx-17-gene
Caption: (Fig. 1B). Significantly differentially expressed genes in each cluster are shown in Additional file **4**  Additional file 4. Table S2. List of signature genes expressed in cell clusters
Genes (550): ABCA1, ABL2, ACOT9, ACSL1, ACSL3, ADA2, ADAM17, ADGRE2, ADM, AGFG1, AGTRAP, AHNAK, AHR, AIF1, AKAP13, AKIRIN2, ALDH2, ALDOA, ALOX5, AMPD2, ANPEP, ANXA1, ANXA2, ANXA5, AP1S2, AP2S1, APLP2, APOBEC3A, AQP9, AREG, ARHGAP26, ARL4A, ARL8B, ARPC1B, ARPC3, ARRB2, ASAH1, ASPH, ATF3, ATP13A3, ATP1B3, ATP2B1, ATP5F1E, ATP5MC2, ATP6V0B, ATP6V0C, ATP6V0D1, ATP6V1B2, ATP6V1F, B3GNT5, B4GALT1, B4GALT5, BASP1, BCL2A1, BCL3, BHLHE40, BID, BLVRA, BLVRB, BNIP3L, BRI3, C19orf38, C1orf162, C5AR1, C9orf72, CALHM6, CAPG, CARD16, CCDC88A, CCL20, CCL3, CCL3L1, CCL4, CCL4L2, CCRL2, CD14, CD163, CD300C, CD300E, CD302, CD33, CD4, CD44, CD63, CD68, CD74, CD83, CD86, CD93, CDKN1A, CEBPB, CEBPD, CFD, CFLAR, CFP, CHD1, CHMP1B, CHMP4B, CHP1, CHSY1, CIMAP1B, CLEC10A, CLEC12A, CLEC4A, CLEC4E, CLEC7A, CLIC1, CMTM6, CNPY3, COMT, COTL1, COXFA4L3, CPVL, CREG1, CREM, CRTAP, CSF1R, CSF2RA, CSF3R, CSGALNACT2, CST3, CSTA, CSTB, CTNNB1, CTSA, CTSB, CTSD, CTSH, CTSL, CTSS, CTSZ, CXCL16, CXCL2, CXCL3, CXCL8, CYBA, CYBB, CYRIA, DDX3X, DENND3, DENND5A, DMXL2, DNAJC15, DNMBP, DNTTIP2, DPYD, DSE, DUSP6, EAF1, EFHD2, EHD1, EIF4A3, EIF4E, ELL2, EMD, EMILIN2, EMP3, ENO1, EPB41L3, EREG, ETF1, ETS2, F13A1, FBP1, FCAR, FCER1G, FCGR1A, FCGR2A, FCGR2B, FCGRT, FCN1, FES, FGD4, FGL2, FGR, FLNA, FNDC3B, FOSB, FOSL2, FOXO3, FPR1, FTH1, FTL, FURIN, G0S2, GAA, GABARAP, GABARAPL1, GADD45B, GAPDH, GK, GLA, GLIPR2, GLUL, GNA13, GNA15, GNAI2, GNAQ, GNB2, GNG5, GNS, GPAT3, GPAT4, GPCPD1, GPR183, GPX4, GRB2, GRINA, GRN, GSTO1, GSTP1, GUK1, H3-3A, HAVCR2, HBEGF, HCK, HCLS1, HEXB, HGSNAT, HIF1A, HLA-DMA, HLA-DMB, HLA-DPA1, HLA-DPB1, HLA-DQA1, HLA-DQB1, HLA-DRA, HLA-DRB1, HLA-DRB5, HMOX1, HNMT, ICAM1, ID2, IER3, IER5, IFI30, IFITM3, IFNGR2, IGSF6, IL13RA1, IL18, IL1B, IL1R2, IL1RAP, IL1RN, IL6R, INSIG1, IQGAP1, IRAK1, IRAK2, IRAK3, IRS2, ITGA5, ITGAM, ITGAX, ITGB2, ITPRIP, IVNS1ABP, JAML, JARID2, JOSD1, JUND, KCTD20, KDM6B, KLF4, KYNU, LACTB, LAIR1, LAPTM5, LCP2, LGALS1, LGALS2, LGALS3, LGALS9, LGMN, LILRA2, LILRA5, LILRB1, LILRB2, LILRB3, LILRB4, LIMS1, LIPA, LITAF, LPCAT1, LRP1, LST1, LTA4H, LY86, LY96, LYZ, MACROH2A1, MAFB, MAN2B1, MANBA, MAP1LC3B, MAP2K1, MAP2K3, MAP3K8, MAP4K4, MAPK6, MAPKAPK2, MARCKS, MAT2A, MBOAT7, MCEMP1, MCL1, MCTP1, METRNL, MFSD1, MGAT1, MIDN, MMP19, MPEG1, MPHOSPH6, MPP1, MS4A4A, MS4A6A, MS4A7, MT-ND1, MT-ND2, MT-ND4, MT1G, MT1X, MT2A, MTHFD2, MXD1, MYL6, MYO1G, MYO9B, NAIP, NAMPT, NBPF14, NCF2, NDEL1, NDRG1, NFE2L2, NFKB1, NFKB2, NFKBIA, NFKBIZ, NICOL1, NINJ1, NLRP3, NPC2, NR4A3, NUDT16, OAZ1, OLR1, OSM, OTUD1, OXSR1, PABPC4, PAPSS2, PDE4A, PDE4B, PELI1, PER1, PFDN5, PFKFB3, PGD, PGLS, PHACTR1, PHC2, PHLDA1, PHLDA2, PICALM, PIK3R5, PILRA, PIM3, PLAUR, PLBD1, PLD3, PLEC, PLEK, PLIN2, PLK3, PLSCR1, PLXDC2, PNP, PNPLA8, PNRC1, POLR1F, POMP, POR, PPIF, PPP1CB, PPP1R15A, PPP1R15B, PPT1, PRELID1, PRKAG2, PSAP, PTGER2, PTGS2, PTK2B, PTPN1, PTPRE, PTRHD1, PYCARD, QKI, QSOX1, RAB20, RAB31, RAC1, RALA, RANBP2, RASGEF1B, RASSF4, RBKS, RBM47, RBPJ, REL, RELB, RELT, RGCC, RGS10, RGS2, RHOQ, RILPL2, RIN3, RIPK2, RNASE6, RNF13, RNF130, RNF144B, RNF145, RNF149, RNF19B, RNH1, RPS16, RPS9, RUNX1, S100A10, S100A11, S100A12, S100A4, S100A6, S100A8, S100A9, SAMSN1, SAR1A, SAT1, SDCBP, SEC11A, SELENOK, SERF2, SERP1, SERPINA1, SERPINB1, SERPINB9, SGK1, SH3BGRL3, SH3BP5, SH3TC1, SIPA1L1, SLA, SLC11A1, SLC15A3, SLC16A3, SLC25A37, SLC25A6, SLC2A3, SLC31A2, SLC43A2, SLC7A5, SLC7A7, SMIM3, SOCS3, SOD2, SPAG9, SPHK1, SPI1, SPTLC2, SRGAP2, SRGN, STAB1, STX11, STX4, STXBP2, SULF2, SYAP1, TALDO1, TAMALIN, TBXAS1, TCIRG1, TET2, TFRC, TGFBI, TGIF1, THAP2, THBD, THBS1, THEMIS2, TIMP1, TIMP2, TKT, TLR2, TLR4, TMEM167A, TMEM176A, TMEM176B, TMSB10, TNFAIP2, TNFAIP3, TNFRSF1A, TNFRSF1B, TNFSF13, TNFSF13B, TOM1, TOP1, TPM3, TPM4, TPP1, TPT1, TREM1, TRIB1, TRMT6, TSPO, TUBB6, TXN, TYMP, TYROBP, UBALD2, UBAP1, UBC, UBE2D1, UBXN11, UPP1, VAMP8, VAPA, VCAN, VDR, VEGFA, VIM, VMA21, VMP1, VSIR, WARS1, WTAP, YBX1, YBX3, YIF1B, ZBTB43, ZEB2, ZFAND5, ZFYVE16, ZMIZ1, ZNF267, ZNF385A

Column: 12967_2022_3424_MOESM4_ESM.xlsx-18-gene
Caption: (Fig. 1B). Significantly differentially expressed genes in each cluster are shown in Additional file **4**  Additional file 4. Table S2. List of signature genes expressed in cell clusters
Genes (292): AAK1, ABHD14B, ABRACL, ACAP1, ADD3, ADSL, AIP, ANAPC16, ANP32B, APEX1, APRT, AQP3, ARHGAP15, ARHGAP45, ARHGDIB, ARHGEF1, ARL6IP5, ATM, BATF, BCL11B, BCL2, BIN1, BIN2, BTF3, BUB3, C12orf57, C1QBP, CALM3, CAMK4, CCM2, CCR7, CD2, CD247, CD27, CD28, CD3D, CD3E, CD3G, CD4, CD40LG, CD48, CD5, CD52, CD6, CD7, CDC25B, CDKN1B, CHURC1, CLEC2D, CMPK1, CMTM7, CNN2, COMMD6, CORO1A, CORO1B, CRLF3, CSK, CYFIP2, CYTH1, DEF6, DENND2D, DGKA, EEF1A1, EEF1B2, EEF1D, EEF1G, EEF2, EIF2S3, EIF3E, EIF3F, EIF3H, EIF3L, EIF4B, EPB41, ESYT1, ETS1, EVL, FCMR, FGD3, FLT3LG, FNTA, FOXP1, FXYD5, FYB1, GCC2, GIMAP1, GIMAP2, GIMAP4, GIMAP5, GIMAP7, GMFG, GPSM3, GRAMD1A, GSTK1, GTF3A, GYPC, HMOX2, HNRNPA1, ICAM2, IFITM1, IKZF1, IL16, IL32, IL6ST, IL7R, IMP3, INPP4B, ITK, ITM2A, JAK3, JUNB, KIF2A, KLF2, LAT, LBH, LCK, LCP2, LDHB, LDLRAP1, LEF1, LEPROTL1, LIMD2, LIME1, LPXN, LTB, MAL, MAT2B, MAX, MCUB, MFNG, MGAT4A, MRPS18B, MYC, MYL12A, MZT2A, MZT2B, NACA, NAP1L4, NCOR2, NDFIP1, NDUFA12, NECAP2, NHERF1, NOP53, NOSIP, NPM1, OCIAD2, OXNAD1, PABPC1, PBXIP1, PCBP1, PCED1B, PDE3B, PFN1, PIK3IP1, PIM1, PIM2, PLAAT4, PLSCR3, PNISR, PRMT2, PSIP1, PTPRCAP, RAC2, RACK1, RASA3, RASGRP2, RBL2, RCAN3, REX1BD, RGS10, RHOF, RHOH, RIPOR2, RPL10, RPL10A, RPL11, RPL12, RPL13, RPL13A, RPL14, RPL15, RPL17, RPL18, RPL18A, RPL19, RPL21, RPL22, RPL23A, RPL24, RPL26, RPL27, RPL28, RPL29, RPL3, RPL30, RPL31, RPL32, RPL34, RPL35, RPL35A, RPL36, RPL36A, RPL37, RPL37A, RPL38, RPL39, RPL4, RPL41, RPL5, RPL6, RPL7, RPL7A, RPL8, RPL9, RPLP0, RPLP1, RPLP2, RPS10, RPS12, RPS13, RPS14, RPS15, RPS15A, RPS16, RPS17, RPS18, RPS19, RPS2, RPS20, RPS21, RPS23, RPS25, RPS27, RPS27A, RPS28, RPS29, RPS3, RPS3A, RPS4X, RPS5, RPS6, RPS7, RPS8, RPS9, RPSA, SAMHD1, SCML4, SELL, SELPLG, SFXN1, SIGIRR, SKAP1, SNRPD2, SPOCK2, SRP9, SRSF8, STING1, STK38, SUN2, SUSD3, SYTL1, TAGAP, TBC1D10C, TC2N, TCF7, TESPA1, THEM4, THOC3, TLE5, TMC6, TMC8, TMEM204, TMSB10, TMSB4X, TNFAIP8, TNFSF8, TOMM7, TPT1, TRABD2A, TRADD, TRAF3IP3, TRAT1, TSC22D4, TSTD1, TTC39C, TXNIP, UBA52, UCP2, UGP2, UQCRB, ZAP70
